Paper: PMC11117980
Gene lists read by software from the paper's tables and supplementary files (Rummagene). Names were converted to human gene symbols, whatever the organism studied; row order is not kept.

Column: antioxidants-13-00556.nxml-Table_1-Gene
Genes (9): BAX BCL2 CAT CDX2 EFS GJB5 GPX4 H2AZ1 SOD2
